Paper: PMC12127328
Gene lists read by software from the paper's tables and supplementary files (Rummagene). Names were converted to human gene symbols, whatever the organism studied; row order is not kept.

Column: fonc-15-1554888.nxml-Table_1-Type
Genes (12): ALKBH3, YTHDF3, YTHDC1, ALKBH5, METTL16, METTL14, VIRMA, ZC3H13, WTAP, IGF2BP1, YTHDF2, YTHDC2
